Source: Rummagene, which extracts columns of genes from supplementary tables. Genes are given as human symbols even where the study used another organism, and not in the table's order.

Genes (8): ADCY9, BDNF, C4orf33, FAM120A, KCNQ1, NT5C2, PTBP2, SEC16B
Column: 1499454.f1.docx-0-Unnamed_0
Caption: Table S1: the characteristics of the 10 candidate SNPs. Table S2: genotype frequencies of the SNPs in case and control groups. Table S3: risk estimates between covariables and OW/OB in 12-month-old infants  Click here for additional data file

Paper: PMC8920651
